Paper: PMC2823184
Gene lists read by software from the paper's tables and supplementary files (Rummagene). Names were converted to human gene symbols, whatever the organism studied; row order is not kept.

Column: ORT-1745-3674-80-491.nxml--Symbol
Caption: median value of the messages of cell cycle-related antigen Ki67 tended to be decreased (**Table 3**)  Genotypic effects of cyclic tensile strain (CTS) on hMSCs. Differential gene expression for cell cycle-specific nuclear antigen Ki67 (MKI67), collagen type I (COL1A1), alkaline phosphatase (ALPL), runt-related transcription factor 2 (RUNX2), osteonectin (SPARC), and osteopontin (SPP1) was determined by real-time RT-PCR in unstrained (CON) and strained (CTS) hMSCsMKI67COL1A1ALPLRUNX2SPARCSPP1
Genes (9): B2M, COL2A1, RUNX2, SPARC, ALPL, COL1A1, CLTC, SPP1, MKI67

Column: ORT-1745-3674-80-491.nxml--Unnamed_0
Genes (6): COL1A1, ALPL, MKI67, SPARC, RUNX2, SPP1
